Paper: PMC6700135
Source: Rummagene, which extracts columns of genes from supplementary tables. Genes are given as human symbols even where the study used another organism, and not in the table's order.

Column: 41598_2019_48229_MOESM1_ESM.doc-4-Gene_Symbol
Caption: System (Agilent, Santa Clara, CA, USA). The sample details are given in Supplementary Data **S1**  Supplementary Data S1-4 & S6-19
Genes (52): TLR3, NCLN, S100B, F11, OR4C11, RGS19, ZNF16, KLKB1, ZMYND11, OR4S2, PRMT2, OPRL1, SDHA, NME7, TCEA2, DEFB126, EYA1, TUBB8, FAM149A, C8orf33, CCSER1, IQSEC3, FHIT, CDKN2A, PLEKHG4B, ZNF648, SOX18, OR4P4, CCDC127, PDE4D, LRRC14B, CSMD1, SORBS2, PDCD2, CELF5, PCMTD2, MYT1, MTNR1A, NCKAP5, CYP4V2, FAT1, LKAAEAR1, TBP, OR4C6, PTPRD, TDRD5, DEFB125, CDKN2B, FAM110C, NPBWR2, C20orf204, CCDC50

Column: 41598_2019_48229_MOESM1_ESM.doc-5-Gene_Symbol
Caption: System (Agilent, Santa Clara, CA, USA). The sample details are given in Supplementary Data **S1**  Supplementary Data S1-4 & S6-19
Genes (138): NRN1L, AGFG2, TRPV1, OR2T10, NPLOC4, PDZD2, RHOT2, OR2T34, PPP1R35, SCN11A, CAPN15, SHANK2, NOTCH1, SPDYE3, FADD, PRR35, ADCYAP1, HLA-DRB5, MCRIP2, P4HB, DEFB127, DPEP2, CEP126, GLIS3, PPP2R5E, CNTN4, ZAN, CCDC50, SCN5A, JMJD8, PIGQ, OXLD1, FJX1, TCF4, SPRY3, MMP27, OR2T11, GNB2, PILRB, YAP1, PPP1R27, WWOX, HGS, METTL26, WFIKKN1, MMP8, EDC4, DPEP3, CFAP300, TSPAN10, MRPL12, DUS2, SYNDIG1, PIEZO2, PARD3, SLC25A10, SLC12A4, CD44, MOSPD3, EGFR, LCAT, C8orf33, FHIT, TRIM44, PDE4D, OR4S2, HFE, APOBEC3A, WDR24, WDR90, FSCN2, ACTL6B, RHBDL1, OR4P4, IL9R, GOLPH3, PSKH1, TFR2, LRP1B, GP1BB, GLOD4, SLC1A2, ARL16, ZCWPW1, PILRA, OR52N5, CTRL, SHPK, PAMR1, PCOLCE, SPACDR, TBX1, FAAP100, PDE6G, CHMP4B, SCN10A, STUB1, EPO, SAP25, MMP20, CDKN2A, KMT2C, CCDC137, CTTN, TLCD3A, CTNS, DDX28, CCSER1, OR4C6, TMEM123, GEMIN4, POP7, LCE3C, BIRC2, BIRC3, GIGYF1, MEPCE, MMP7, PPFIA1, RAB40C, VAMP7, LRCH4, NSD1, MRM3, ANO1, ANGPTL5, PARD3B, TRPC6, SORBS2, CSMD1, PSMB10, TSC22D4, GNB1L, NYAP1, OR2T35, NHLRC4, FBXO24, RUNX1

Column: 41598_2019_48229_MOESM1_ESM.doc-6-Gene_Symbol
Caption: System (Agilent, Santa Clara, CA, USA). The sample details are given in Supplementary Data **S1**  Supplementary Data S1-4 & S6-19
Genes (42): VPS28, GRINA, CYC1, MROH1, SCX, FBXL6, SLC52A2, DGAT1, SHARPIN, ZFTRAF1, SEC61G, WDR97, BOP1, ADCK5, GATA5, IL9R, EGFL7, CATSPERQ, MAF1, HSF1, PDK4, SLC39A4, PLEC, SIRPA, AGPAT2, OPLAH, CPSF1, SCRT1, PARP10, GPAA1, DIPK1B, EGFR, EXOSC4, DYNC1I1, TONSL, LCE3C, LCE3B, SPATC1, VSTM2A, VAMP7, HGH1, LCE3D

Column: 41598_2019_48229_MOESM1_ESM.doc-7-Gene_Symbol
Caption: System (Agilent, Santa Clara, CA, USA). The sample details are given in Supplementary Data **S1**  Supplementary Data S1-4 & S6-19
Genes (105): GNB2, SPATC1, CNTN4, WDR97, PCOLCE, TRPC6, CEP126, TMEM123, MAFK, FBXO24, SHARPIN, GSTT4, EXOSC4, MMP7, ZAN, FGF19, PLEC, NOTCH1, MMP8, CACNA1C, NSD1, PARP10, GPAA1, SCX, FGF3, POP7, DEFB127, EPHB4, MMP20, TMEM184A, CYC1, INTS1, MYEOV, GSTT1, FGF4, SLC39A6, PPFIA1, SCN11A, MOCOS, TFR2, HMGA2, RPRD1A, YAP1, PILRB, SAP25, SPACDR, SEC14L1, LRP1B, CFAP300, PSMG3, GPHN, SCN5A, MAF1, LCE3C, HLA-DRB1, DEFB126, SPDYE3, PDZD2, ANO1, NYAP1, LTO1, PIEZO2, ZCWPW1, LOC391322, SFMBT1, CCND1, GLIS3, MROH1, ELP2, FHOD3, HGH1, MOSPD3, RIT2, SEC24B, ANGPTL5, CTTN, EPO, CDKN2A, TSC22D4, GARIN2, LRCH4, HLA-DRB5, PARD3B, NTSR1, CCDC50, CSMD1, MEPCE, PPP1R35, SYT4, PALS1, AGFG2, DEFB125, SHANK2, SCN10A, BIRC3, MMP27, GRINA, MICALL2, PILRA, OPLAH, KMT2C, BIRC2, FADD, GIGYF1, ACTL6B

Column: 41598_2019_48229_MOESM1_ESM.doc-8-Unnamed_2
Caption: System (Agilent, Santa Clara, CA, USA). The sample details are given in Supplementary Data **S1**  Supplementary Data S1-4 & S6-19
Genes (13): CSMD1, WWOX, PDE4D, FHIT, GPC6, TRB, LRP1B, PTPRD, RB1, ATM, ANKS1B, NEGR1, CNTNAP2

Column: 41598_2019_48229_MOESM1_ESM.doc-8-Unnamed_3
Caption: System (Agilent, Santa Clara, CA, USA). The sample details are given in Supplementary Data **S1**  Supplementary Data S1-4 & S6-19
Genes (18): LATS2, NEGR1, PRSS1, FRG2, WWOX, PRIMA1, ANKS1B, PARD6G, ZNF141, FOXD4, FHIT, CHL1, PTPRD, LRP1B, TUBGCP6, TUBB8, ZNF596, CSMD1

Column: 41598_2019_48229_MOESM1_ESM.doc-9-Unnamed_3
Caption: System (Agilent, Santa Clara, CA, USA). The sample details are given in Supplementary Data **S1**  Supplementary Data S1-4 & S6-19
Genes (8): NKX2-1, TERT, EGFR, MYC, PIK3CA, HMGA2, BCL2L1, CCND1

Column: 41598_2019_48229_MOESM1_ESM.doc-10-TERM
Caption: System (Agilent, Santa Clara, CA, USA). The sample details are given in Supplementary Data **S1**  Supplementary Data S1-4 & S6-19
Genes (60): GNAS, CEP290, PABPC1, GNAI1, DHX35, ACTG1, CHD9, TBL1XR1, RFC4, PSMA6, CRNKL1, HDAC9, ARFGEF2, AHR, STIP1, EIF4A2, MECOM, TFDP2, MLH3, CTTN, ARFGAP1, PLXNA1, ATR, MEN1, FOXA2, DLG1, MYC, FXR1, FOXA1, NCK1, MAX, ZFP36L1, ARFGEF1, CSNK2A1, MUC20, ARID4A, CCT5, PIK3CB, RAD21, NDRG1, KALRN, PLCG1, STK4, NFATC4, TNPO1, XRN1, GNG2, SPTAN1, CHD6, MAP3K11, SOS2, PIK3CA, EIF4G1, EFTUD2, RASA2, TRIO, PLCB1, ASXL1, STAG1, SRGAP1

Column: 41598_2019_48229_MOESM1_ESM.doc-11-TERM
Caption: System (Agilent, Santa Clara, CA, USA). The sample details are given in Supplementary Data **S1**  Supplementary Data S1-4 & S6-19
Genes (47): TJP2, NOTCH1, NDRG1, KLF4, MECOM, PCSK5, CHD6, NTRK2, RFC4, MUC20, GNAS, RAC1, ADCY1, EIF4A2, PLCG1, DHX35, RAD23B, HDAC9, ARFGAP1, FXR1, AKAP9, GNAI1, RAD21, MYC, AHR, TRIO, PIK3CA, STK4, PTGS1, EIF4G1, SYK, ACTB, PABPC1, PTCH1, SVEP1, PPP6C, SPTAN1, ARFGEF2, CCT5, RGS3, SCAI, TBL1XR1, CUX1, DLG1, EGFR, ARFGEF1, TSC1

Column: 41598_2019_48229_MOESM1_ESM.doc-12-TERM
Caption: System (Agilent, Santa Clara, CA, USA). The sample details are given in Supplementary Data **S1**  Supplementary Data S1-4 & S6-19
Genes (35): SOS2, ACTB, CEBPA, VHL, ATR, CTTN, XPO1, GNG2, MED17, AKAP9, PCSK5, TFDP2, NUP107, FXR1, MECOM, STAG1, NTRK2, CCND1, MAX, ZFP36L1, TSC1, PTCH1, ARID4A, NOTCH1, INPPL1, PIK3CA, BMPR2, XRN1, RAC1, MLH3, ZNF814, SRGAP3, SYK, CUX1, TBL1XR1

Column: 41598_2019_48229_MOESM1_ESM.doc-13-TERM
Caption: System (Agilent, Santa Clara, CA, USA). The sample details are given in Supplementary Data **S1**  Supplementary Data S1-4 & S6-19
Genes (5): KLF4, ERBB2, EGFR, RAD23B, PCSK5

Column: 41598_2019_48229_MOESM1_ESM.doc-14-TERM
Caption: System (Agilent, Santa Clara, CA, USA). The sample details are given in Supplementary Data **S1**  Supplementary Data S1-4 & S6-19
Genes (63): CLOCK, WASF3, BRWD1, NKX3-1, SMAD2, HNRNPDL, PBRM1, CLASP2, G3BP2, PABPC3, RHOA, MED17, SMAD4, MSR1, DHX15, POLR2B, NEDD4L, BRCA2, FOXP1, ITGA9, MLH1, ATM, FRG1, PGR, BNC2, SETD2, ITSN1, FAT1, KIT, RPSA2, TGFBR2, TCF4, RUNX1, CAPN7, RB1, CASP1, ROBO2, PCDH18, HSPA8, STARD13, MYD88, GATA3, KDR, FBXW7, RBM5, SEC31A, TET2, ACAD8, VIM, KMT2A, CTNNB1, BAP1, IRF2, FIP1L1, EPC1, LCP1, VHL, FLT3, SRGAP3, SEC24D, PSIP1, WNT5A, CUL2

Column: 41598_2019_48229_MOESM1_ESM.doc-15-TERM
Caption: System (Agilent, Santa Clara, CA, USA). The sample details are given in Supplementary Data **S1**  Supplementary Data S1-4 & S6-19
Genes (33): ROBO2, MAP2K4, RHOA, WNT5A, FAT1, SETD2, PBRM1, MSR1, TET2, IDH1, BNC2, ATIC, GATA3, EPC1, VIM, CUL2, EEF1B2, BAP1, PSIP1, CUL3, FOXP1, EPHA4, MLH1, CLASP2, ITGA9, HSPA8, NKX3-1, IRF2, FN1, STARD13, KLF6, CTNNB1, RBM5

Column: 41598_2019_48229_MOESM1_ESM.doc-16-TERM
Caption: System (Agilent, Santa Clara, CA, USA). The sample details are given in Supplementary Data **S1**  Supplementary Data S1-4 & S6-19
Genes (22): PCDH18, NEDD4L, KMT2C, RUNX1, PGR, MEF2C, FGFR1, TCF4, CDC73, POLR2B, MAP3K1, MSR1, NSD3, ERBIN, CDKN2A, SMAD4, ACAD8, PLXNB2, NSD1, FOXP1, FAT1, ROBO2
